Source: Rummagene, which extracts columns of genes from supplementary tables. Genes are given as human symbols even where the study used another organism, and not in the table's order.

Genes (57): RGS18 MANSC4 PTK7 HSPA13 ENPP7 EDAR RSPO3 C8G TLL1 CREB3L4 RNASE1 EPHA2 ELMO1 CTSV ERAP2 EPB41 MAPK12 AKR7A2 PKDCC HHIP KLK11 CHST4 NPDC1 RTP4 MVD CRYBB1 TMEM106B UNC5B SEMA4A NEGR1 BMP7 EFNB2 ANXA2 GPX7 SCG3 HEXB PSMB4 NRP2 TMEM132C DNAJB11 LEPR ISLR2 PDCD6IP NTNG1 CA11 CLEC4C SERPIND1 FLT1 PRSS57 KLB HAVCR2 PTPRU TCN1 GZMM PFKM CHST15 IGLL1
Column: Table3.xlsx-Sheet1-S3_Table_Results_of_main_analysis_between_plasma_proteins_and_EM

Genes (62): OBP2B CALCOCO2 SNCA ACHE ADIPOQ MGAT2 IDUA SERPINF2 PDCD1LG2 TIRAP LRIG3 IGLL1 TNFAIP6 RSPO3 HBZ QSOX1 LANCL1 CKM BPNT2 UST RET ART3 VSIR FCN3 CSF1 CRYZ SPON1 IFNAR1 POGLUT3 CDNF GSTO1 ROR1 CA8 VWA2 CST7 SELP CTSB MANBA APOBEC3G MANEA FAM3B FN1 FAM3D CTSH H6PD TPST1 HGFAC PRXL2A LMNB1 MTRF1L B3GLCT LCT APOH NPNT CBLN4 PCSK1 LHB APOA5 C5 TNFRSF10B PLXNA1 FKBP7
Column: Table4.xlsx-Sheet1-S4_Table_Results_of_external_validation_analysis_between_plasma_proteins_and_EM

Paper: PMC12394149
